Paper: PMC12685264
Source: Rummagene, which extracts columns of genes from supplementary tables. Genes are given as human symbols even where the study used another organism, and not in the table's order.

Column: Table1.docx-0-broken_gene
Genes (21): ARID1B, CLTC, DVL2, EWSR1, FUBP1, GRIPAP1, KAT6A, KHSRP, LUC7L3, MATR3, MED15, PARP14, PRCC, PTPN12, RBM10, SETD1B, SRRM2, TFE3, U2AF2, ZC3H4, ZNF627
